Gene lists read by software from the paper's tables and supplementary files (Rummagene). Names were converted to human gene symbols, whatever the organism studied; row order is not kept.

Genes (7): CRP GPT IL10 IL2 IL4 IL6 TNF
Column: 277_2025_6721_MOESM1_ESM.pdf-0-Abbreviation

Paper: PMC12672597
